Gene lists read by software from the paper's tables and supplementary files (Rummagene). Names were converted to human gene symbols, whatever the organism studied; row order is not kept.

Genes (735): ANKIB1, ST8SIA4, GEM, ADAM8, H4C8, PKIB, TXK, IFI35, SLC30A1, ENDOD1, TMEM229B, CCND1, CACNA1A, IMPA1, MCRIP1, FZD7, IL7, PLAAT2, PRPH, RCAN1, MYCBP2, ZFP36L2, SCLT1, CA5B, SCARB2, HEY2, IGF2BP3, STYK1, GLRX, IER5L, UBA6, HLA-E, NR4A2, PTPRH, NCOA7, MAP1LC3B2, UBA7, ASTL, TMCC3, FAM111A, CLDN4, ZBTB43, HES4, HAPLN3, MYD88, SLFN12, SPTLC2, JAK2, N4BP1, ODC1, CCN2, PSAT1, ADM, ASAP1, MYLIP, CDKN1C, ELOVL4, JADE2, SCARA3, VAMP5, SP110, PARP8, ADGRF3, TRIM5, PROX1, ITGA2, HOMER1, KRT75, NFASC, PNP, LST1, CD47, CD164, COL8A1, VEGFC, TBX3, CXCL11, ARMCX1, UAP1, H2BC11, B3GALNT1, MAFK, NUDCD1, AHSA1, ID2, RSAD2, C17orf67, ATP10A, CNNM4, RGS2, TICAM1, KCTD13, PODXL, IL10RA, NETO2, CASP8, MSX1, MAFB, PLAUR, ST14, HDX, TMTC1, PARP3, PARP12, TULP2, BTC, PRMT2IP, PI4K2B, TRIM14, G0S2, PHLDA2, NRP2, GCH1, MRPL17, STARD5, RTL5, HERC6, PTTG1, ADPRS, GNG2, HERC5, NOP56, MYO1F, TENM4, MYBL1, PDCD1LG2, NXT2, CAB39, CD274, EDN1, ZMYND15, KLF16, GADD45B, BCL7B, ETV7, SLIT2, EFR3B, POMP, APBB2, GPD1, B3GNT3, TNFSF11, CLDN23, LRCH2, GCG, IL1A, PLSCR1, ISG15, TOR1B, CYP1B1, ARID5A, KIFC2, PRR15, VSIG10L, CSRNP2, INA, MLF1, IL15, GBP3, RHEBL1, KIAA0513, EMP1, FAM222A, CSGALNACT2, ASNS, CD40, SP6, IRX5, AP5B1, RPS6KC1, FNDC3A, LATS2, CYLD, TNFSF15, ISL1, HSPA1A, TENT5C, ANKRD10, UPP1, OAS3, TNFAIP8, ZNF503, PABIR3, MFSD12, SPP1, OAS2, HESX1, TIMP1, MYH3, DUSP14, DUSP1, ARAP2, WHRN, OSBPL6, TMEM171, LAMA1, WASHC4, FOSB, TRIM31, MAST1, DRAP1, TRIM25, FGD2, HAL, IRF7, ADARB1, HDAC9, KBTBD8, MPIG6B, NBEAL1, GTPBP2, ADAMTS9, LRATD2, GBP5, FCHO1, SORBS1, LAP3, C6orf62, IFI16, CADM2, IFNB1, ZNF823, DUSP15, DUSP2, ISG20, NOD1, SNX6, PNPT1, EFNB2, PLSCR2, TMEM38B, NRARP, MCUB, RNF149, FANCA, MUC15, TSPAN33, RABGAP1L, SMTNL1, MUC13, TOP1, CTSS, GPT2, KLF10, CXCL16, MAP2K3, CCL7, KDM7A, ZBTB18, TEX14, RIGI, SCIN, PITX2, CD82, CAPG, ICAM2, CH25H, OPTN, STX11, NMI, LHX5, RALB, CAPN5, IRAK2, ANKRD33B, NR4A1, OAF, RNF19B, LGMN, RIPK1, XDH, MAP2, CD14, ZNF596, OAS1, PHF11, H1-2, PCF11, PANX1, SELENOK, GZF1, PTGER4, H2AC11, MBP, ATP1B2, RET, SERTAD3, AXL, NUB1, TTC39B, ARC, BHLHE40, SPRED3, GALNT12, RIMS2, IFIH1, CDKL5, CYP2J2, CCL5, TOMM7, ETS1, CPEB2, CAPRIN2, LIFR, SST, CTNNBL1, STAT2, GOLGA7, WARS1, PTPRR, RPLP1, DDX60L, BRIP1, NKX3-1, IDS, LENG8, SHISA2, HIVEP2, TAF7, BAK1, RAPGEF5, KHDRBS3, FERMT1, DDX52, MEX3B, DLL3, RND3, TCF4, EIF4E3, BBC3, MST1R, CDKN2D, IL6, PDRG1, TMEM52, TMEM219, CLU, FGFR1OP2, EPHA2, RGS3, NT5C3A, CXCR4, GPBP1, CFAP20, MEF2C, IRF1, DNAJA1, GALNT3, PDE4B, ATP10D, RXYLT1, NPTX2, CHCHD7, LMO2, GFPT2, MALT1, PARP9, DUSP6, ARHGAP27, SLC25A30, NRP1, RNF213, OAZ1, ZFYVE26, DCP1A, GRB7, IL2RG, BMP4, HMGA1, ABTB2, NR4A3, IER5, SDC2, GUK1, COXFA4L3, AGBL2, SLFN5, CMTR1, KAT2B, LIPG, GPR180, FERMT3, MYL12A, SAMD4A, CNP, MMRN2, NPPC, CDCP1, LASP1NB, TRIM36, CSRNP1, IFNGR2, TRAF1, SIDT1, ZNF107, TMEM92, CX3CL1, TLR2, PCDH10, MX2, SAP130, PLAAT4, KLHL15, CCNA1, IDO1, RBM11, CXCL8, CLEC2B, HPCAL1, TGM2, CCK, CBX4, ZNF618, SEMA7A, HELZ2, GDPD5, SLC16A4, RGS16, ITPRIP, MDGA1, TRIM21, SMCHD1, RAB8B, MAP1LC3B, RBMS2, TRIB1, NCR3LG1, SERPINB1, KLF6, SLC15A3, DDX60, GRM2, TRIM26, ARHGAP17, MAPRE2, STAT5A, UBL5, IL23A, HEY1, HNRNPH3, CSAG1, PPA1, HEXIM1, XRN1, FAM135A, GAD1, DBR1, CLTRN, CCL22, RGS20, IL22RA1, GBP6, ADAR, KCNS3, KRT39, SOX9, ARRDC3, KRT36, H4C5, OSR2, FRMD4B, SCML1, IQCN, CCL2, OVOL1, SLC16A1, MPP1, C4orf33, STING1, CACTIN, MAN1A1, DUSP5, ZC3H12C, NLRC5, CEACAM1, CD83, FOXN2, LSR, STARD4, ADAMTSL3, FOS, IMMP1L, RP2, PLXNA2, MATN4, BLID, CATSPERG, RBM38, ICOSLG, SRPX2, SH3KBP1, ZNF71, CXCL5, TSKU, BMP2, IFI6, TAF3, RNF150, PCDH17, TAP1, MT3, NT5E, AMOTL2, SNX10, SETX, RAB27B, TDRD7, IL1RN, COL9A3, SPRY4, SLITRK2, CTR9, TRIB3, MMP13, BLZF1, SLC25A28, HNF4G, SAMHD1, DAPP1, SLCO5A1, MAK, ACSL5, CD38, CARD11, GPRIN1, H2BC13, EGR1, INTS6L, TNFAIP3, PTN, ELOVL6, GDF9, ITGA7, OTUD4, RBBP6, SRGN, BCAR3, POLR2K, DNASE1, RYBP, RPLP2, PDZD2, SHFL, ZNF569, NGFR, DCXR, TTLL11, CARMIL2, MAP3K8, SPATS2L, SOCS3, ETS2, GATA2, KIAA0040, VCAM1, ARHGAP20, DTX3L, ANKFY1, ELF1, HSPA6, RASSF2, BATF2, HBEGF, ZC3HAV1, CREM, ZNFX1, AGPAT5, NT5C2, TRIM69, SEMA3A, VAMP1, GNB4, FRS2, CCDC71L, CMPK2, ELOVL7, PTK2B, CIAO2B, PIK3AP1, FXYD5, PML, DDO, IL15RA, CCND3, IFNLR1, ARL14, CTSO, BST2, AKAP7, LDLR, STAT1, TRANK1, SLC18B1, CAMK2D, UNC93B1, RND1, ADAM28, PARP4, CHMP5, SLC2A12, SYP, RASD1, COPS9, RTP4, RNF122, ARHGEF19, CASP10, GSDMD, MYCBPAP, IRF2, IRS2, ARL5B, BMPR2, PARP10, RASEF, THEMIS2, IER2, PCGF5, RASGRP3, IGFL1, NBN, EPSTI1, ZCCHC2, H2BC12, FAM43A, USP15, CFP, TLK2, PCLO, SDC4, RIPK2, PCDH19, NUPR1, EDNRA, POMGNT2, CASP4, PPP2R2A, SERPINB9, NMT2, RPS12, BAMBI, NUAK2, TMEM106A, METRNL, HSPA12A, MYC, GLIPR2, PRDM1, ARHGAP26, FMR1, PARP14, SYNPO2, AMN1, CMC2, SZRD1, TPPP, PPM1K, BBLN, KRT6B, GCNT4, CLK1, KLF11, GCA, GIMAP2, FNBP1, TRIM38, SLCO4A1, LONRF3, HSPA1B, LYPD5, SIGIRR, PMAIP1, C21orf91, FYTTD1, PPP1R15A, LY6E, MX1, COL11A2, FRMD3, TNFAIP6, PARP15, SLC1A3, KIAA1217, SPATA1, PATL1, CD34, SLC25A25, EPS8L1, ATF3, TENT5A, PIGH, PHACTR4, NFKBIE, SAG, ERRFI1, RHBDF2, KLHL28, SMOX, GMPR, CNEP1R1, EGR2, SCEL, MIDN, TLE4, SLC8A1, JUNB, TRIM56, TENT4B, EREG, GSDMB, BCL2L14, TNFRSF10D, FBXO6, CFLAR, ENTPD6, CLEC7A, FGFBP1, SERPING1, HHEX, BRD2, DYNLT1, EPHX4, CHRNA7, KLF4, RBCK1, GLRB, ELMO2, HK2, EIF2AK2, WDFY1, XYLT1, TXNIP, CCNL1, SLC25A45, TRAFD1
Column: 41598_2018_33605_MOESM4_ESM.xlsx-Fig1D_NDHDUp_NDHAUp-elements
Caption: IFIH1, IFNB1 and Antigen processing and presentation (hsa04612; TAP2, TAP1, HLA-DOB) (Tables S3 and **S4**)  Table S4

Genes (788): ADAMTS15, AHNAK2, CDH6, CARMIL1, DBNDD1, PFKP, TCN1, FITM2, KITLG, SRSF6, STK39, MYLK, PRSS8, MAOA, TNFRSF10C, SCNN1G, COL5A1, IQGAP1, RIN3, SREBF1, ATP12A, DNAH11, VCAN, HIP1, PLOD2, ATOH8, CGN, ABCA3, SERPINH1, ANLN, DSC2, IVL, CTSE, PGM1, S100A9, ARSI, CNTNAP2, TLCD3A, PALMD, NID1, KLHDC8B, TP63, LDHA, TGFBR1, LCN2, VTCN1, CARD6, CPD, MYOF, CIT, TOX3, PTPRF, KYNU, DDIT4, GPR157, BCAT1, TMEM67, DSC3, TMC5, DDR2, FBN1, BZW2, ANXA4, FBXO32, CELF2, PPP1R3B, SFN, HS6ST2, RAPGEFL1, VPS13D, LAMB2, GJB2, GM2A, NIBAN1, LY6D, SORBS3, EXOC4, TMEM131, STOM, ARID1B, PLAT, TRIM2, AMOTL1, AZGP1, MEAK7, INPP4B, ABCC5, OTULINL, RNF20, FOSL2, DEPP1, VIPR1, PAPSS2, CYP4B1, HS6ST1, GSTA4, SCD5, EBPL, ABLIM1, FZD2, TOMM40L, ZNF292, HADH, SLC11A2, IPO8, PCSK9, TNS4, DNAAF9, MACC1, CCDC8, ABCC4, TMT1A, ALDH1L2, KRABD3, CALD1, CDH11, SDK2, ST3GAL5, NTM, COL27A1, KRT80, CXCL1, PRRX1, SLC9A8, PRSS1, ADH7, CBLC, MON2, TRPC6, VAV3, UTRN, MACROH2A1, NBAS, SLC43A2, SLC5A5, PYGL, LCP1, HSD17B2, SLC7A2, GALC, COP1, SALL2, EEA1, SLC6A14, CDH26, FAT2, NATD1, FZD1, PHACTR3, ATP9A, LMO3, ADORA2B, PFKL, BOK, CAPN2, MEX3A, TPM1, LFNG, KRT6A, TRIP11, PHLDA3, REPS1, CGNL1, SLC37A2, IVD, CCNB1, FANCD2, MPP2, AKAP6, RAI14, PCDH1, LRIG1, SAMD12, RBMS3, KIF22, FNBP1L, ECT2, TPM2, SPTBN1, H6PD, PRSS22, CHL1, SYTL2, COL8A1, REL, SNAI2, DEPTOR, ZBTB7C, SLC16A7, SRC, ST6GAL1, ALPL, CCDC71, GREM1, PLCH2, DARS1, ZNF185, POLR1A, MXD4, SFTPA2, SRGAP1, CCNG2, RBBP8, TMCC2, FGFR2, SLC22A3, LMNB1, CYP24A1, SLC6A6, HNRNPU, NAT10, CLCA4, FLRT3, CD109, CFTR, MSN, FGFBP1, CCNJL, MAN1C1, AGPAT2, SYBU, NFATC4, CLIC5, CMTM4, ALOX15B, IKBIP, SNX33, RBM3, CDH1, HMGB3, AK4, IKZF2, ATP1B1, ITGAV, FAM3D, HPGD, LRRC40, SUCLG2, TRIM47, CNTN1, THEM6, CAMK1D, MTA3, ACKR3, VWA8, LAMC1, DSG2, PGM2, ENGASE, SEMA4A, AGR3, EPB41L4A, GPD1L, DSG3, CUX2, PPP1R12B, GALE, FAXDC2, CREB3L2, TENM2, NUP205, TFCP2L1, IRAG2, CYP1A1, INSR, NTN4, FLII, DIAPH3, YLPM1, PXMP4, SOX4, DSP, ACTBL2, YPEL2, MINDY1, RCSD1, FBN2, FMO2, PPP4R1, SCNN1B, UBE2Q2, ELF5, ARL4D, WNT5A, ELOVL5, OBSL1, CD248, TMEM119, FERMT1, DHRS3, TMPRSS4, COL6A3, GSDMC, AKR1C2, CROT, S1PR5, MARCKS, MAB21L4, ZSCAN31, SYNE2, PDGFRB, EDARADD, IGSF9, IL4R, KCNE3, ADAM10, CXCL5, CFI, KLK10, CTSC, PXDN, HYAL1, SYT7, NEBL, AHCYL1, ANXA8L1, GBE1, EYA2, SEMA4C, ATP2B4, ACAD9, NR3C2, CDC42, SH3BP2, CD36, HGD, DNAH5, SMC2, IQGAP3, VWA2, RHCG, CDIP1, LTBP2, PFKM, GLUL, GPRIN2, STARD13, MTR, COL1A2, KCNN4, ADGRF1, SPDEF, SLC15A4, P2RY6, P2RY2, GCNT3, SLC39A8, C5, PTPRU, SLC4A11, COL12A1, RGMA, FKBP5, FAM20A, WFS1, NOTCH1, SMARCA1, F2R, CAPN1, ARRB1, FAM13A, DUOX1, ADSS1, PLAU, TPCN2, SDC1, DHCR24, LOXL4, PCDH7, NYNRIN, FYB1, SULF1, CYP2S1, CPA4, PLS3, PPM1H, SMARCA4, PTPRK, WNK2, VAV2, ACSS2, CDK2AP1, SLC38A9, DHRS9, KLHL13, CRYM, CDON, MKI67, ARHGAP22, PKP1, ANTXR1, FMO3, GALNT5, VARS1, PLPP2, MYB, VIM, ZMAT3, MSH2, ITGB8, TRIM29, FER1L6, CCDC9B, C8orf34, TSPAN14, CLDN1, RHOV, BTG2, SH3RF2, IL24, COL5A2, ABCA8, SESTD1, PDZK1IP1, PTGFRN, OLFML2A, CPAMD8, NAV2, DNAJB5, ALDH1A1, IRAK3, B3GNT7, EGFR, FLNB, SLC2A5, RPH3AL, MUC21, TBL1XR1, ALDH1A3, TACC2, SEMA4B, TENT5B, MEGF9, CP, GASK1B, CERS4, SORBS2, CENPF, ALDH3B1, PGK1, FHL2, CDC42EP5, F3, PTHLH, MUC4, PROS1, ERBB2, SLC4A4, DCLK1, PRSS12, MAGED1, SH3PXD2A, TFPI, ZNF827, ADGRA3, STRA6, MTUS1, HACL2, SELENOP, GGT6, FAM171A1, KDR, TGFB1I1, AKAP12, ACTN1, PLEKHG1, UGGT1, SLITRK6, ANOS1, LRBA, MAGI3, EPHB2, SERPINB6, LPXN, SORL1, NDST1, SYNPO, AFAP1, ZFP36L1, CALML3, TMEM45A, WNT7A, SFTPA1, EHMT2, COBLL1, SORT1, WNT4, MYADM, IP6K3, HSF2BP, TNS1, TOP2A, COL15A1, ZSCAN2, NMD3, XKRX, GPR87, LPCAT1, RDH10, FTSJ1, SLC40A1, SLC38A7, CAPN13, SACK1H, PTGS2, MYCL, GJA1, GLIS3, TP73, RBPMS, MCF2L, CA12, IRS1, TRIM32, BPIFB1, MXRA5, ADSS2, PTK7, DTX4, ST6GALNAC2, SDC3, THBS2, PRC1, ZNF629, ATP2A2, DIXDC1, BMF, COL21A1, SLC1A4, TOP2B, ITGA9, SERPINB13, LRRK2, GAMT, TANC1, SULT1E1, VANGL2, MCCC1, CDCA7, ALDH3A1, SLC2A6, TKT, INPP5D, VSNL1, PROM2, ANKRD65, LAMA4, STEAP3, XPR1, AEBP2, KLF15, TGM2, TTK, MPP7, PLIN2, RAB40B, SYTL1, EHF, B3GNT3, ITGB4, DGKA, AURKB, LRIG3, NTN1, GNA15, TENT2, SEMA3C, AEBP1, IL1R1, STMN1, NNT, EEPD1, PRR5L, ADRA2A, DLG3, CTPS2, ALS2CL, SGPP2, ZNF710, VGLL1, ALDH18A1, ATP10B, CTDSP1, TRPV4, MITF, ANGPT1, AMIGO2, RRM2, GPRC5C, PADI3, PADI1, KCNQ1, BMPR1B, TMTC4, MOB3A, ADGRF5, CAVIN2, DYRK1B, ITGA4, HDGF, SULT2B1, FRAT2, EFNA1, CDK1, REEP4, FASN, PLXNA1, MCIDAS, ST6GALNAC1, SLC19A1, PAQR7, PGC, THBD, DAPK1, UCP2, DST, EPB41L4B, MRPL15, ZBED3, TCIM, SCD, STING1, MLPH, IL1B, TANC2, AKR1A1, CRIM1, SELENBP1, ZHX2, SHANK2, MS4A15, CAT, PLEKHG4, BMP3, PHLDB1, KLHL24, C1orf116, EPB41L1, ARNT2, LTBP1, SLC16A14, KRT23, DERA, ATP1A1, OSBPL5, CXXC5, FBLIM1, CDC20B, HSPB1, IVNS1ABP, CCBE1, VPS35L, AXL, S100A8, NOTCH3, CYP2B6, TMEM63B, IL33, ANXA6, ANK3, ALDH7A1, HKDC1, MAP3K5, PDLIM1, CSF3, RIN2, CNN2, FNDC3B, PPARGC1A, ZNF488, ZMYND8, CLIC6, PRKCD, ACOX2, SOX2, MMS19, MTMR1, FILIP1L, ANXA11, KIRREL1, CXCL14, LARS1, GPR85, CLDN8, KRT4, KRT5, APPL2, IGSF3, ARHGAP24, TNS3, ALDH1B1, IL1A, SLC15A2, SMARCC1, DOCK7, PWP2, SMO, TMEM168, MTHFD1L, LZTS3, GYS1, LDB1, PLD2, SLC4A7, KLHDC7A, PTPRS, VSTM2L, PFKFB3, CCN4, NDRG2, PHEX, TPX2, SLC2A1, DRC11, TBC1D2, GPC6, AOX1, MTCL2, DUSP7, KCNK6, ADH5, ARHGEF28, ARHGDIB, ALCAM, BCAS1, RRM1, AHNAK, ACSF2, PSTPIP2, CLCA2, CKMT1B, ABCC1, DDR1, RBBP9, MAPK13, ANXA3, PARM1, ZNHIT6, NDRG1, PSCA, NDNF, PIGR, ATP2C2, ASPM, STON2, CCL20, SAMD1, MYH14, CXCL6, MYO1B, PCCA, LURAP1L, URB1, EMP2, NCCRP1, SACK1A, PLXNB1, ZNF648, TNFAIP2, PDCD4, SPINK5, PLEKHG3, LIMCH1, ZXDB, SMARCAD1, MCC, COA7, ARHGEF17, EVA1C, PAPPA, ACSS1, GYG2, TGFB2, LTF, PELI2, FUT2, TEAD2, LRRN1, ABCA12, FGFR3, NKX1-2, HID1, CBFA2T3, MUC20, ARFGEF3, PTCHD4, GUCY1A1, SPON2
Column: 41598_2018_33605_MOESM4_ESM.xlsx-Fig1E_NDHDDown_NDHADown-elements
Caption: IFIH1, IFNB1 and Antigen processing and presentation (hsa04612; TAP2, TAP1, HLA-DOB) (Tables S3 and **S4**)  Table S4

Genes (975): IL2RG, SLC8A1, IGFL1, CXCL1, CP, TNFAIP6, PGK1, AFAP1L2, NCALD, B3GNT3, PIGR, INF2, PPP4R1, PTPRH, NR4A2, CCDC71L, TRIM69, RBMS2, XPNPEP1, TRIM25, PTGS2, IL33, RCAN1, ANKIB1, KLF10, GPD2, ARL5B, MYC, HEG1, GALNT12, FRMD6, TBL1XR1, SYT12, PARP3, SLC4A4, SLC16A1, TMTC1, CHMP5, GPBP1, ZMYND8, TLE4, B3GNT7, AP5B1, ACP2, NFKBIE, RFTN1, HELZ2, ZNF618, ADAMTS9, SLC2A1, PRKCD, INHBA, EPHB2, GCH1, TNFSF10, RIGI, VTCN1, CHL1, CCR3, SRGN, GPT2, CALD1, SLC6A14, SMTNL1, ATOH8, MUC13, DYNLT1, BTC, BAK1, FSTL1, FOXN2, CD109, ZBP1, GPR87, PPM1K, STYK1, CXCL11, ARHGAP27, KCNN4, FHL3, GNB4, DTX4, DDIT4, TICAM1, RNF145, CPEB2, SACK1A, HNF4G, SACK1H, SERPING1, MARCKS, CCNA1, ASAP1, RNF122, CDK2AP1, SGPP2, CCL22, PARP10, PPA1, TMPRSS4, CNEP1R1, STARD5, RPS6KC1, DST, C1QTNF1, IFNL1, KBTBD8, MXRA5, RIPK2, PHLDA2, PFKP, TOP1, TPM4, TENT5A, COL8A1, CYP24A1, IL7, XRN1, VLDLR, CSRNP1, MYCBP2, PPP2R2A, SEMA4B, CX3CL1, H2BC12, TNFAIP8, PCDH17, CAVIN1, CDH6, SH3KBP1, TRIM5, TRAF1, SH3BP2, SERPINB1, ZNF385B, CASP8, PGM1, GUK1, RBBP6, EPB41L4A, KCNK6, DSP, TRIM32, TNFRSF14, GAS1, KIRREL1, RASGRP3, TCIM, FXYD5, ITPRIP, S100A16, PPP1R3B, ALS2CL, NTN4, IER5, MACC1, TMC6, FKBP5, HAL, IRF1, NLRC5, PHACTR3, PNP, BATF2, SLC16A3, AGBL2, NCOA7, PLAC8, PTPRK, DOCK7, C6orf62, TRIM36, UGP2, MALL, ARHGEF40, AKAP12, ZC3HAV1, EREG, COL6A3, PML, CD34, SERPINB13, LPAR1, TENM4, PLAU, FNDC3B, NR4A1, ZFYVE26, SLC25A25, CXCL16, CNDP2, ISG20, EPSTI1, WNT5A, FOSL2, DDX60, LPCAT4, KRT6B, ZXDB, SPOCD1, ITGA6, BMPR2, PLSCR2, RASSF9, GBP3, LYN, ASS1, PGAM1, CUEDC1, KDM7A, STS, DAPP1, PCGF5, CDKN2D, SMARCA1, CD83, BNC1, NRIP1, PCDH10, IL22RA1, MAFB, ST8SIA4, AIM2, FLRT3, ANKRD10, PARP14, TRIM14, AHNAK, TPM3, SSH1, EMP1, CDH3, SDC1, SEMA7A, CARD6, CLEC2B, NEDD1, IMPA1, KRT39, CCND3, LDLR, LDHA, TENT4B, RIPK1, NRP1, PYCARD, ALDOA, CLDN4, FNDC3A, SP110, KCNS3, MDFI, ATP2B4, LRATD2, PDE4B, RP2, XDH, MUC21, RRBP1, COBLL1, POMP, YLPM1, SLC9A8, ARAP2, FAT2, GNG11, GBE1, FANCA, ETS1, ACSL5, AFAP1, CCDC9B, CGN, CCL20, IL24, ACP5, RRM2, PTPRR, TBX3, IL1RN, FBXO6, CLTRN, PLXNA3, WASHC4, KYNU, KLF4, TEAD2, PATL1, LGMN, ITGB8, TCF4, SOD2, ICAM2, ADRB2, DNAJA1, VAMP5, OAS2, GIMAP2, STING1, LIPH, MSX1, TNIP3, AMOTL2, TM4SF1, KDR, LGALS7, TNFAIP3, IER2, MME, KIAA1217, UBA6, GLRX, ELMO2, KRT6A, RAB25, HOMER1, SPINK5, TRPC4AP, CLDN1, CAPN1, ANKLE2, AHNAK2, RBM11, ASAP2, ARID5A, DSG3, FGD2, WARS1, GBP5, PHACTR4, ADAMTSL3, DDX52, EPHX4, KRT23, PTK2B, PIK3AP1, PHF11, GALNT5, IFNB1, GRB7, IL1R1, GSDMB, VCAM1, BAMBI, SMCHD1, B4GALT1, THBS2, ITGA2, AGTRAP, ADAM8, ETS2, ZNF710, ANKFY1, CTSS, PCDH7, ANKRD45, ANXA3, ITGB6, THEMIS2, DDX60L, ASB2, CD82, HDAC9, TNFSF15, KIAA0040, AK4, CARD11, SIDT1, GPR39, ACTR3, ENTPD6, GCG, GCA, TJP2, RAPGEF5, GPRIN1, ARHGEF19, ADGRF3, FGFBP1, CTDSP1, GYPC, ADCY7, DYNC1I2, UPP1, NEURL3, SHFL, PARP9, SLC2A12, LIMA1, GREM1, SREBF1, SLC16A4, TANGO6, ADGRF5, FSIP2, NDST1, FAM135A, BBC3, CSF3, GEM, CXCL5, LATS2, LRIG3, STAT6, SYNPO, TNS1, BCL3, SETX, OSBPL3, SERPINB5, BLID, MET, P2RY6, ARHGEF2, CD274, RET, SH2D5, ATP10B, TDRD7, UNC13D, CEACAM1, MST1R, LAP3, FSTL3, DCBLD2, PTGFRN, IRS1, ERO1A, CTSC, NECTIN1, PARP8, RHEBL1, ADPRS, APBB2, STAT2, SLITRK2, EFNA1, FHL2, EGFR, CD47, SDC4, ENO1, DNAH11, PARP4, ATP10A, OAS1, GTPBP2, RHOV, FMO2, STK10, SCLT1, ECPAS, CORO1A, SAP130, OLR1, CD9, MAN1A1, FLII, CAB39, NUPR1, ITGB4, CLEC7A, HESX1, NUP205, GJA1, ST3GAL5, BST2, EIPR1, SNX6, SRC, SPTBN1, HMGA1, NRP2, MCUB, PNLIPRP3, RHOF, BMP2, SOCS2, PLEKHG3, VAV1, NAV2, MSN, TRANK1, MRPL17, C21orf91, SCARA3, RSAD2, TSPAN33, HK2, PODXL, GALNT3, VSTM2L, PTN, RGS2, LIPG, MAP2, RBMS1, CXCL8, TMEM92, TRIB1, MOV10, SMS, TXNIP, FBLIM1, ISG15, CDH1, FERMT1, KLK10, C1orf116, GJB2, TMEM156, NUAK2, TRIM21, CDCP1, ELOVL6, IL6, IL23A, CD276, DUSP6, RABGAP1L, ODF2L, INPP4B, PYGL, CSAG1, GMPR, RALB, SUCLG2, MAP3K5, MYADM, CCL5, ELF1, ST6GALNAC1, RAB8B, JUNB, BLZF1, FOS, SERPINB9, CH25H, MX2, CHN1, MATN4, IL4R, ADGRF1, ARC, IL15RA, TGFA, SCD, TPM2, TMEM106A, PLXNA2, SERPINH1, C4orf33, ELOVL7, RGS16, MAP2K3, CDC42EP5, SLAMF7, GLIPR2, ARHGAP25, EDARADD, SPATS2L, TRIM31, FRS2, PPP1R15A, LRCH2, ZNFX1, TMEM219, BCAR3, DTX3L, CDKL5, SLC25A30, PRPH, IMMP1L, PKP1, CCN4, CYP1B1, SRPX2, PARP15, DUSP5, CAPG, MYD88, RASSF2, SPRY4, CYP1A1, TNFRSF21, TRAFD1, SRGAP1, SKIC3, RTP4, MAFK, METRNL, HNRNPLL, PLAUR, IL36G, LMO2, KRT5, OSMR, ARHGAP20, ARNT2, SLITRK6, SLC1A3, TMEM40, TP63, FLNB, SAMD4A, TTC9, EVA1C, FRMD4B, SLFN5, CNN2, MYOF, BHLHE40, EGR2, SLC15A3, ANGPT1, SBNO2, DHRS9, ITGA4, OTUD4, CTNNBL1, IGFBP5, ZFP36L2, PLAT, ANXA2, ACOT7, TSKU, ZNF185, UNC93B1, NYAP2, DGKA, SYNPO2, C17orf67, PDIA4, TMCC3, MUC15, FGD6, LPXN, ARHGAP26, LSR, SCARB2, EIF2AK2, MFSD12, TBC1D2, CSF1, ETV7, ADSS2, ZC3H12C, DARS1, NFASC, CCNL1, TLR2, TOR1B, MMP13, ZFP36L1, EIF4E3, GSDMD, PFKL, WNT7A, SORBS3, TNS3, SAMHD1, HERC6, CAMK2D, PLD2, ATP11C, B3GALNT1, HIVEP2, HDX, DHRS3, PDE4D, EHF, SST, ALOX15B, OVOL1, EDN1, CAPN2, MT3, CAPRIN2, IL7R, PLS3, SLFN12, PLAAT4, RAB27B, SP6, GNA15, CCND1, IL1B, OAS3, ZBTB43, PMAIP1, CMTR1, UBA7, FAM13A, PHLDA3, NMI, IRAK3, TTLL11, RNF19B, HAPLN3, PAPPA, STOM, TMEM229B, VSIG10L, RND3, ANGPTL4, MDGA1, SLC12A7, TENT2, STRN3, PDLIM1, ADH5, PRR15, RND1, PLSCR1, MX1, NYNRIN, FER1L6, IDO1, PANX1, COL9A3, PKP3, MUC4, PNPT1, ADAM28, ZNF467, TRIM47, RSPO3, HBEGF, SLC18B1, PARP12, F3, PRSS23, DPP4, RHBDF2, TTC39B, ATF3, MYL12A, GPR180, SEMA3C, SOCS3, CD2AP, SFN, LRRC8A, TRAM1, HMGA2, HERC5, ZCCHC2, KRTAP2-3, COL17A1, SEMA3A, LST1, PTGER4, NDRG1, THBS1, IGF2BP3, DAB2IP, DDR2, ECT2, ZPLD1, CAVIN2, ZNF107, IL1A, TGM2, CCL7, SH3PXD2A, TMBIM1, CBX4, RAI14, TOMM7, STARD4, NT5E, XPR1, DDO, PABIR3, SCEL, RIN2, CD164, IFIH1, ANXA1, PHLDA1, ACTN1, IDH2, TRIM26, SLC25A28, USP15, EPHA2, N4BP1, CARMIL1, CFI, SPTLC2, FYB1, ENDOD1, BCL2L1, TMEM171, ERRFI1, MAK, IRF2, NT5C2, ITPR3, RNF213, TRIM29, PDZD2, DENND1B, JAK2, EGR1, LYPD5, STC1, TNFAIP2, TAP1, LY6E, FLI1, FMR1, ATP12A, NDFIP2, EPS8L1, MYO1B, TMEM45A, BRIP1, IFNGR2, DSC2, MEAK7, NCCRP1, DHRS7, CASP4, H2BC11, RYBP, TRIM38, GCNT4, GSDMC, ANXA8L1, OPTN, DUSP1, DCP1A, SAA1, CMPK2, ATP9A, DRAP1, VSNL1, CCL2, NABP1, VEGFC, IFI35, MAOA, PRSS22, AGPAT5, EDNRA, OAF, PI4K2B, INAVA, ACOT9, RNF149, ST14, CYP2J2, KLF6, CFLAR, IFI16, CD38, CLDN23, DIP2B, SLC7A2, SMAD3, FGF2, DOCK5, AXL, KRT36, G0S2, LIFR, SPP1, PLXNA1, PAQR7, BCL2L14, CAP1, CNP, SPDEF, ANKRD33B, ARHGEF28, ANXA4, CKAP4, NIBAN2, VEZT, NT5C3A, SOX9, WNT10A, IFI6, RPS6KA4, TNS4, ADTRP, IRAK2, HES4, MARVELD1, ITGA5, SPRED3, NUB1, RABGGTA, IQGAP1, SLC2A3, PSMA4, ALDH1A3, ADAM17, LMO3, NKAIN1, CD40, ARL14, AMIGO2, NBN, NOD1, SOX4, NR4A3, CDK18, PLEKHA2, PLAAT2, KRT75, TRIM56, PDCD1LG2, NUDCD1, AKAP7, LAMB3, MISP, PKIB, MAML2, OXSR1, CYLD, IKZF2, MAP3K8, DUSP7, TIPARP, FRMD3, VPS35L, RGS20, STAT1, CACNA1A, IKBKE, PRSS8, CLCA4, NKX3-1, LAMA1, RAP2B, MEF2C, CROT, TLK2, CSF2, IRF7, ID2, KAT2B, IBTK, JADE2, NECTIN2, GADD45B, ADAR, MALT1, PLOD2, CASP10, ALDH3A1, PCDH1, COXFA4L3, KLF7, UAP1, CTSO, IL15, ANXA11, STON2, STAT5A, PRMT2IP, KPNA7, HMGB3, ARRDC3, RIMS2, ZMYND15, GBP6, WDFY1, IFNLR1, FYTTD1, TGFB1I1, HLA-E, SCIN
Column: 41598_2018_33605_MOESM4_ESM.xlsx-Fig1F_NDHDUp_HDHAdown-elements
Caption: IFIH1, IFNB1 and Antigen processing and presentation (hsa04612; TAP2, TAP1, HLA-DOB) (Tables S3 and **S4**)  Table S4

Genes (1180): IL7R, CAPG, VSTM2L, RIN2, IL36G, ID2, PPP1R15A, ISG20, MME, FZD7, CCN2, TSPAN33, FAM13A, AHSA1, GPR39, MT3, FOS, DNAH11, ITGB6, AMN1, CLDN4, CACNA1A, WNT5A, HSPA12A, MEF2C, TMEM229B, ETS1, DOCK5, F3, VEZT, PDCD1LG2, SOX4, CFAP20, SPINK5, ITGA5, PARP9, ARHGEF40, EPHB2, DUSP15, SPP1, RASSF2, SOD2, IFNB1, ARAP2, RIGI, MMRN2, MPP1, TBC1D2, PTK2B, DAPP1, CTSS, ARHGAP26, ODC1, PRSS8, TNS4, ANXA1, PATL1, CCNA1, MAP1LC3B, XPR1, KIFC2, C1orf116, CASP10, DHRS9, ZXDB, KRT39, SEMA3A, CSF3, GNG2, TGM2, JAK2, CARMIL1, SP6, LASP1NB, IMPA1, IFNGR2, TENT5A, STS, HEXIM1, LIFR, RIPK2, IER5, KLF11, NEURL3, JUNB, TOP1, OAS1, ODF2L, LHX5, ARHGAP20, TMEM219, EGR2, ERO1A, TPM3, OVOL1, FER1L6, PRPH, GEM, CCND1, DNAJA1, SERPING1, LRRC8A, STRN3, SCARB2, IL1A, LDHA, HESX1, BCL2L14, COL8A1, DOCK7, PARP10, SNX6, ADRB2, AK4, MYADM, ALDH1A3, FGD6, HIVEP2, OAS2, HEG1, CYP24A1, SAG, GYPC, IER2, INTS6L, SLC12A7, CSRNP2, CD9, RND3, GCH1, GBP5, OXSR1, PTGS2, TGFB1I1, SERTAD3, PCDH1, SREBF1, SLC15A3, FERMT1, NOD1, ALDOA, MISP, ZFP36L1, SRGAP1, RBCK1, CAPRIN2, SETX, ZNF618, MUC13, SERPINB5, STARD4, MYL12A, SPATA1, RET, AFAP1L2, RNF145, TRIB1, UAP1, AFAP1, BST2, HERC6, CHMP5, CXCR4, EVA1C, TRIM69, RAP2B, ARNT2, FYTTD1, SPRED3, FOSL2, FSIP2, ASB2, NR4A1, FSTL1, PARP14, CD276, TNFSF10, NR4A3, ADH5, RRBP1, RBMS2, ETV7, RND1, GJB2, SST, SLC2A1, CAPN1, HNRNPH3, TRIM56, TMEM45A, TAF3, FOXN2, PHLDA1, IBTK, RABGGTA, CDKL5, SZRD1, PTPRH, KLF16, MX2, EFR3B, TRIM38, GSDMD, TMEM156, APBB2, SDC1, DUSP7, RXYLT1, NAV2, PANX1, STING1, IKZF2, CNNM4, ACP5, SEMA3C, ZC3H12C, RPLP2, AP5B1, TXK, CREM, ARHGEF2, TMEM171, RTL5, RAB8B, ADCY7, PRKCD, STAT6, ASS1, CDH1, DNASE1, IL1R1, ZCCHC2, DGKA, NABP1, PGAM1, KDM7A, SLC16A1, GREM1, GBP6, SMOX, INF2, RASD1, VPS35L, CLEC2B, NDFIP2, GJA1, PTN, DRAP1, SLAMF7, LRATD2, RHEBL1, IL2RG, ATP11C, TICAM1, DENND1B, LATS2, GCNT4, IER5L, ENTPD6, KCNN4, CTNNBL1, TRPC4AP, PCF11, SCARA3, NMT2, FYB1, H4C8, C6orf62, CARD6, ELF1, ATP10B, MYC, NIBAN2, PLSCR1, SFN, ANKRD45, ASNS, DHRS3, CEACAM1, HLA-E, RSPO3, TTLL11, PARP4, TRIM21, PKP3, HMGA1, DARS1, IQGAP1, IDS, FLI1, GBP3, ADAM17, CUEDC1, PHF11, COXFA4L3, GTPBP2, SH2D5, ELOVL4, FAM222A, KCTD13, PLEKHG3, FGD2, CARD11, TNIP3, IKBKE, DDX60L, TIPARP, UBL5, CASP4, EREG, CAMK2D, NBEAL1, ANKIB1, THEMIS2, RNF149, OPTN, CD109, ADGRF5, SHFL, ADTRP, RAB25, SAMD4A, UBA7, MYCBP2, ARHGAP17, CASP8, TOMM7, GCG, DYNLT1, FHL3, HK2, LIPH, TRIM25, KLF10, ALOX15B, CD274, SPTBN1, SCIN, ADAM28, C1QTNF1, CP, SIDT1, CCNL1, SCD, AXL, AMIGO2, MYO1F, TMEM40, GCA, TULP2, BMP4, B4GALT1, BLZF1, KRT75, MAN1A1, TMBIM1, EIF2AK2, YLPM1, ATP10A, GIMAP2, IL15, AHNAK, PPP1R3B, PHLDA3, CDCP1, IRF1, PCDH7, ZFP36L2, PRSS23, ITGA6, S100A16, GPD2, CCDC71L, NYNRIN, SMCHD1, TM4SF1, FRS2, CCDC9B, CNP, ECPAS, MAP3K8, CD164, SDC4, B3GALNT1, BRD2, H1-2, FBLIM1, TTC39B, FGFBP1, AHNAK2, KCNK6, ANKRD10, TRIM5, ST6GALNAC1, SERPINB13, FHL2, PFKL, SPATS2L, PDE4B, C21orf91, MARCKS, CCND3, OAS3, BAMBI, HBEGF, ADGRF1, TRIM29, GPRIN1, KLK10, CXCL5, TRIM32, HERC5, PPA1, GALNT3, TTC9, HEY1, KRT36, ANGPT1, LMO3, SYP, CHN1, SPTLC2, SOX9, BCL3, TENM4, CXCL11, PML, GLRB, DDX60, LPCAT4, CTDSP1, PCLO, NUAK2, TANGO6, CYP2J2, IFI35, VEGFC, PKP1, TP63, MIDN, IFIH1, ARHGEF19, TRIM26, IL1B, SLCO4A1, POMGNT2, ARRDC3, SHISA2, IL22RA1, GUK1, DUSP1, ITPRIP, CTSC, TLR2, CD82, NEDD1, SLFN12, NOP56, EGR1, GSDMC, CROT, PYCARD, SDC2, H2BC11, MAOA, PSAT1, WARS1, TRAF1, COBLL1, MAP1LC3B2, LST1, IFI16, TAF7, CFI, THBS2, LSR, SLC2A12, HNF4G, NECTIN1, PI4K2B, KIAA1217, BAK1, KIRREL1, RNF122, ZNFX1, IDO1, AKAP12, IGFL1, RPS12, EDNRA, RABGAP1L, CLK1, ADAMTS9, PRR15, PKIB, SMARCA1, KLF4, SLC18B1, STAT5A, BRIP1, COL9A3, PRMT2IP, ITGA2, ZMYND8, CLDN23, CADM2, ACP2, CBX4, GAD1, SAP130, ADGRF3, INA, PLOD2, GDF9, ZNF71, BBLN, MRPL17, CORO1A, SSH1, TENT5C, IL6, UNC13D, DUSP6, EFNB2, SKIC3, DLL3, PABIR3, PTPRK, TMCC3, ANXA4, AMOTL2, CAVIN1, NYAP2, H2AC11, NUDCD1, ZNF569, SUCLG2, RPS6KC1, ZMYND15, HAL, PLSCR2, SLC4A4, DAB2IP, AGPAT5, SPRY4, EPHA2, WDFY1, COL11A2, CXCL16, FLII, SORBS3, MAFK, DCXR, CLU, PRSS22, COL17A1, DSP, NCCRP1, FRMD3, ADPRS, OSMR, FSTL3, CAB39, CAVIN2, GALNT5, IRX5, STOM, ANKFY1, CLTRN, ABTB2, IL1RN, MXRA5, MEX3B, GADD45B, ZNF710, FAM111A, CYP1A1, GNB4, VTCN1, LDLR, STAT1, WHRN, STYK1, VSIG10L, KHDRBS3, EDN1, ZBTB43, VAMP5, UBA6, IL10RA, STON2, KLF7, P2RY6, ASTL, RHOF, FLNB, PLD2, ATP1B2, PCDH19, N4BP1, RTP4, C17orf67, NUP205, CCR3, COL6A3, H4C5, IL4R, H2BC13, ATOH8, DSG3, CGN, SLFN5, ARMCX1, TRAFD1, GFPT2, GOLGA7, ZPLD1, HMGB3, TRIM31, UGP2, DTX4, DYNC1I2, ACTR3, GPR87, TNFAIP3, RGS20, ACTN1, CFLAR, BHLHE40, RP2, MAP2, GSDMB, GPT2, FBXO6, CHCHD7, RAPGEF5, ATP2B4, FLRT3, ACOT9, ISG15, ZFYVE26, NMI, TCF4, ST14, SLC16A4, NFASC, MYH3, CCN4, PARP8, TIMP1, RNF150, ARL14, ARL5B, MUC4, DDIT4, NFKBIE, IFNL1, RAB27B, FGF2, AGBL2, KIAA0513, MAK, ZBTB18, ENO1, CMPK2, BMPR2, KAT2B, FXYD5, NKX3-1, INHBA, ELMO2, IL23A, BCL7B, ZNF596, TLK2, ANKLE2, CFP, NBN, CYP1B1, KCNS3, SBNO2, TMPRSS4, OSBPL3, PAQR7, CLEC7A, SLC25A28, MAML2, RRM2, CNDP2, BBC3, ITGB8, OLR1, PARP15, RASGRP3, KLHL15, LONRF3, LENG8, FOSB, FKBP5, PCDH17, KYNU, BCAR3, CMTR1, KRT6A, SLC6A14, CALD1, LY6E, IRF2, NT5E, PHACTR3, STAT2, FGFR1OP2, TOR1B, MCUB, RHOV, NDST1, TNFRSF14, CSRNP1, UPP1, IL7, LAMB3, NUPR1, LIMA1, CHRNA7, B3GNT7, NT5C2, RIMS2, GPBP1, CDH3, DPP4, MYD88, NGFR, ZC3HAV1, RNF19B, MAFB, DBR1, CKAP4, SRPX2, LIPG, HSPA1B, CPEB2, ARHGAP25, HES4, FMO2, TMEM38B, LRCH2, SAA1, ANKRD33B, NPTX2, FRMD6, TCIM, CCL2, PLAAT4, NRARP, HNRNPLL, OAZ1, NDRG1, PIK3AP1, DHRS7, PDZD2, KRT6B, IL33, PNPT1, MMP13, ATP12A, TNFAIP8, IDH2, IL15RA, KLHL28, H2BC12, DUSP2, ALS2CL, SLC30A1, TNFAIP2, TNS1, ADSS2, RASSF9, CCK, MCRIP1, TEX14, KDR, SOCS3, CNN2, TNFRSF10D, FNDC3A, IQCN, DDO, SEMA7A, GZF1, MEAK7, POMP, NETO2, TMC6, TAP1, DDR2, RGS16, ZNF467, CNEP1R1, PLXNA3, NXT2, FRMD4B, MAST1, EPSTI1, SLC25A30, TJP2, CD38, SCLT1, PNLIPRP3, ARID5A, FERMT3, TRIM47, EDARADD, CX3CL1, PLAC8, LPAR1, SYNPO, PPP4R1, STX11, SLC8A1, MYCBPAP, CDKN1C, CDK18, IRS2, NRP1, CCL5, ST3GAL5, IRAK2, CIAO2B, MUC15, UNC93B1, SLC16A3, MATN4, GALNT12, EIPR1, CTSO, PIGH, VLDLR, EGFR, GRM2, MUC21, XRN1, PARP3, ZNF185, IGF2BP3, SLITRK6, PHACTR4, EFNA1, C4orf33, PLXNA1, CDC42EP5, VCAM1, GNA15, CD14, GMPR, AGTRAP, FAT2, CD40, VSNL1, NCOA7, TENT4B, TNFAIP6, ISL1, TRIB3, POLR2K, TLE4, OAF, LRIG3, TNFRSF21, RGS3, MSX1, THBS1, CSF1, AKAP7, ECT2, SNX10, GNG11, DUSP14, PRDM1, EIF4E3, VAMP1, ANXA3, ADM, SH3BP2, ELOVL7, TMEM52, KPNA7, MOV10, PPP2R2A, CHL1, TXNIP, ITGB4, PDIA4, HDX, PSMA4, FANCA, CLDN1, CARMIL2, LMO2, TMTC1, SERPINH1, FNBP1, CTR9, DUSP5, ZNF107, G0S2, SCEL, GBE1, MYOF, EPS8L1, PLAT, PDLIM1, SLCO5A1, KRTAP2-3, SAMHD1, NR4A2, CDKN2D, GLIPR2, HHEX, RBBP6, TRAM1, ASAP1, MAPRE2, RNF213, SP110, IRAK3, PLAAT2, PITX2, ETS2, ZNF385B, BNC1, EHF, HOMER1, PHLDA2, RPLP1, IFNLR1, NTN4, MSN, MFSD12, LAP3, CXCL1, XDH, KRT23, RAI14, RGS2, CH25H, MBP, PTTG1, PGK1, TPPP, SELENOK, FCHO1, GPR180, PLEKHA2, TDRD7, CD34, TMEM92, TNS3, HELZ2, IGFBP5, PCDH10, SMS, BTC, CLCA4, LPXN, SYNPO2, RBM11, CCL7, LAMA1, SIGIRR, JADE2, CCL22, GPD1, MET, DIP2B, SLC2A3, PYGL, TPM4, SERPINB1, ZNF503, HDAC9, ASAP2, ICOSLG, B3GNT3, TPM2, TRIM36, ITGA7, RBM38, RYBP, PMAIP1, MYBL1, TEAD2, TBL1XR1, RFTN1, CD2AP, ADARB1, STK10, MDFI, ANXA11, SLC7A2, NRIP1, AIM2, PAPPA, ZBP1, SERPINB9, LYPD5, ATP10D, GLRX, ADAM8, MX1, SORBS1, SPDEF, PDRG1, SMTNL1, TRANK1, TBX3, RASEF, RIPK1, PCGF5, ITGA4, FAM135A, MPIG6B, IRS1, PLXNA2, MLF1, TNFSF11, ST8SIA4, ENDOD1, SPOCD1, CCL20, SLC25A25, EPB41L4A, PARP12, GATA2, SGPP2, ARC, NECTIN2, TNFSF15, KRT5, MST1R, FNDC3B, HSPA6, SLC1A3, NPPC, ELOVL6, CDK2AP1, MAP3K5, ARHGAP27, ANGPTL4, FMR1, DTX3L, TMEM106A, CMC2, MALT1, PDE4D, NRP2, XYLT1, MDGA1, PLS3, NCALD, EMP1, TENT2, BLID, CACTIN, LYN, STC1, USP15, PPM1K, SEMA4B, DCBLD2, PIGR, ACOT7, METRNL, OTUD4, IFI6, SLITRK2, PROX1, IL24, KLF6, IMMP1L, CAPN5, MAP2K3, CAP1, SACK1H, VAV1, GDPD5, STARD5, NKAIN1, DDX52, SLC9A8, CYLD, SRC, ATF3, TGFA, KBTBD8, ATP9A, RHBDF2, LGMN, MACC1, SOCS2, RPS6KA4, PLAU, FAM43A, PFKP, SACK1A, WNT10A, SYT12, CAPN2, TRIM14, CA5B, CD47, CATSPERG, WASHC4, PTGER4, XPNPEP1, OSR2, PTPRR, CSGALNACT2, ADAMTSL3, BMP2, NT5C3A, BCL2L1, DST, ERRFI1, MALL, RALB, OSBPL6, BATF2, NLRC5, SH3KBP1, PTGFRN, ARHGEF28, CSF2, ICAM2, ITPR3, HEY2, WNT7A, ANXA2, ZNF823, KIAA0040, IRF7, ADAR, SH3PXD2A, GAS1, SLC25A45, SCML1, SRGN, COPS9, GRB7, SMAD3, MYLIP, MARVELD1, RSAD2, INAVA, INPP4B, DCP1A, DSC2, PNP, NUB1, RCAN1, LGALS7, EPHX4, CD83, HPCAL1, CXCL8, ALDH3A1, CSAG1, PGM1, ANXA8L1, TSKU, HSPA1A, NCR3LG1, RBMS1, PODXL, PLAUR, MYO1B, HAPLN3, HMGA2, CDH6, ACSL5, SLIT2
Column: 41598_2018_33605_MOESM4_ESM.xlsx-Fig1G_NDHDUp_HDHADown_NDHAUp-elements
Caption: IFIH1, IFNB1 and Antigen processing and presentation (hsa04612; TAP2, TAP1, HLA-DOB) (Tables S3 and **S4**)  Table S4

Paper: PMC6195505 (part 1 of 3)
